Paper: PMC7440682
Gene lists read by software from the paper's tables and supplementary files (Rummagene). Names were converted to human gene symbols, whatever the organism studied; row order is not kept.

Column: lqaa062_supplemental_file.docx-2-Gene_number_1-54
Caption: our pre-processing and analysis pipeline on the raw FASTQ files can be seen in **Supplementary Data S1**  Click here for additional data file
Genes (49): SACS, ZNF469, UBIAD1, CEP290, GBE1, DST, SIX3, SLC52A2, ELP1, CABP4, F13B, RPL11, BFSP2, KIF7, NGF, JAGN1, BRCA2, ITPR1, RIPK4, AKAP9, ABCA1, KAT6B, TMEM67, PIGN, MSH6, BAP1, PRSS12, SMARCA4, LDLR, DRC2, EP300, UNG, RB1, GALNT12, TRDN, SCN1B, CALR3, DYNC2H1, TCTN3, TAP2, CHEK2, ALDH5A1, NBN, HSPG2, JAG1, SIK1, FANCM, KCNE2, SPTAN1

Column: lqaa062_supplemental_file.docx-2-Gene_number_55-108
Caption: our pre-processing and analysis pipeline on the raw FASTQ files can be seen in **Supplementary Data S1**  Click here for additional data file
Genes (53): BRCA1, CDH1, DNMT3B, SFTPC, LRP2, PRDM5, PPT1, SLC25A46, TTN, WRN, BRIP1, NOTCH3, CLCN1, ALMS1, PRICKLE1, RRAS, ENPP1, CTNS, RBM20, PNPLA3, FRAS1, DCAF17, CUBN, COL3A1, CACNA1A, ACADM, RFXAP, SNRNP200, STK11, RAB23, MCCC1, ROBO2, FGF8, KIT, RYR3, PIK3AP1, FANCI, SYNE2, RFT1, TMEM165, BTD, CDAN1, IVD, TPP1, VANGL1, NCF4, LRBA, GFPT1, ACOX1, MARVELD2, GFM1, DSC2, MMUT

Column: lqaa062_supplemental_file.docx-2-Gene_number_109-162
Caption: our pre-processing and analysis pipeline on the raw FASTQ files can be seen in **Supplementary Data S1**  Click here for additional data file
Genes (50): ASPM, NDUFS3, TSC2, DNAAF5, IRF3, FLNA, ACTN4, MFSD8, PAH, SLC17A8, DSP, DNAJC5, RFX5, CACNA1C, TRPM4, HSD17B3, IDH3B, ATP6AP2, POLD1, MRPS7, DCN, COG1, WDR62, CASP8, DYNC1H1, TGIF1, NOTCH1, GATA4, ZFYVE26, ETFDH, CREBBP, SLC11A2, SEC63, ANK2, INTU, RANBP2, APC, CLN8, JAK3, RECQL4, STAC3, LAMA4, NPHP1, PALB2, NF1, TEK, FBXL4, ALOXE3, SGCB, RARS2

Column: lqaa062_supplemental_file.docx-3-Genes_number_1-7
Caption: our pre-processing and analysis pipeline on the raw FASTQ files can be seen in **Supplementary Data S1**  Click here for additional data file
Genes (7): PMS2, ANO5, DNAH8, PIK3CA, RYR2, KMT2D, PLCG2

Column: lqaa062_supplemental_file.docx-3-Genes_number_8-14
Caption: our pre-processing and analysis pipeline on the raw FASTQ files can be seen in **Supplementary Data S1**  Click here for additional data file
Genes (5): DNAH1, ALB, COL6A3, PIK3CD, GHR

Column: lqaa062_supplemental_file.docx-3-Genes_number_15-21
Caption: our pre-processing and analysis pipeline on the raw FASTQ files can be seen in **Supplementary Data S1**  Click here for additional data file
Genes (6): PCCB, USH1C, ANO3, SLC29A3, CHRNA4, SCN5A
